Paper: PMC10307832
Source: Rummagene, which extracts columns of genes from supplementary tables. Genes are given as human symbols even where the study used another organism, and not in the table's order.

Column: 41467_2023_39528_MOESM10_ESM.xlsx-a_computational_SLs-Unnamed_1
Genes (248): ABL1 ABL2 AKR1B1 AKR1B10 AKT1 AKT2 AKT3 AR ARFGAP1 ATIC ATM ATP5MC3 ATP5ME ATP5MF ATP5MG ATP5MGL ATP5PD ATP5PF ATP5PO ATP6AP1 ATP6AP2 ATR AURKA AURKC AXL BCL2L1 BCL2L11 BCL2L2 BIRC2 BIRC3 BMP1 BMX BRAF BRD2 BRD3 BRD4 BTK CAMK1 CAMK2A CAMK2B CAMK2D CAMK2G CDA CDK1 CDK2 CDK4 CDK6 CDK7 CDK9 CHEK1 CHRM1 CLK2 CMPK1 COL1A1 CSF1R CSK CSNK1E CSNK2A1 DDR1 DGKA DGKB DGKD DGKE DGKG DGKH DGKI DGKQ DMAC2L DNMT1 DOT1L DYRK1A EDNRA EEF2K EGFR EHMT2 EIF2S1 EPHA2 EPHB3 EPHB4 ERBB2 EZH2 FASN FGF1 FGFR1 FGFR2 FGFR3 FGFR4 FLT1 FLT3 FLT4 FNTB FYN GART GLS GSK3B HCK HDAC2 HDAC6 HHAT HIF1A HK2 HSP90AA1 HSP90AB1 HSP90B1 HSPA2 IDUA IGF2 IKBKB IKBKE ITK JAK1 KCNH2 KCNJ8 KDM1A KDR KIF11 KIT LCK LDLRAP1 LIG1 LIG3 LIMK1 LTA4H LYN MAP2 MAP2K5 MAP3K2 MAP3K8 MAPK10 MAPK11 MAPK14 MAPK3 MAPK7 MAPK8 MAPK9 MAPT MAST1 MCL1 MDM2 MET METAP2 MGLL MKNK1 MMP2 MRE11 NOLC1 NPEPPS NR1H3 NR1H4 NTRK1 PAK1 PARP1 PARP2 PDGFRA PDGFRB PDHB PDHX PDK1 PDK2 PDPK1 PGP PIK3CA PIK3CD PIK3CG PIKFYVE PIM1 PIM3 PLK1 PLK2 PLK3 POLR1A POLR1B PORCN PPM1D PRKAA1 PRKAB1 PRKCQ PRKD1 PRKD2 PRKD3 PSMB10 PSMB2 PSMB8 PSMB9 PTGS1 PTGS2 PTK2 PTK2B PTPN11 PTPN6 RAC2 RAC3 RAD50 RET RIPK1 ROCK1 ROCK2 RPS6KA1 RPS6KA2 RPS6KA3 RPS6KA5 RPS6KB1 RXRA RXRB RXRG SCD SGK1 SH2B3 SIRT1 SLC16A1 SMO SMYD2 SPHK1 SRC STAT5B STK39 SYK TBK1 TEK TGFBR1 TLR7 TNKS TOP1 TOP1MT TOP2A TOP2B TRAP1 TUBB1 TYMS WEE1 WNT1 WNT10A WNT10B WNT11 WNT16 WNT2 WNT2B WNT3 WNT3A WNT4 WNT5B WNT6 WNT7B WNT9B XIAP XPO1 YES1 ZAP70

Column: 41467_2023_39528_MOESM10_ESM.xlsx-d_experimental_SLs-Experimentally_derived_synthetic_lethal_gene_pairs
Genes (1425): A2M AANAT AARS2 AATF ABCB5 ABCB7 ABCC4 ABL1 ACE2 ACOT11 ACSM4 ACTL6A ACTR10 ACVR1 ACVRL1 ACY1 ADA ADA2 ADAM22 ADAMTS14 ADAMTS18 ADAMTSL5 ADAT2 ADCY8 ADGRG1 ADH1A ADH7 ADORA2A ADPRM ADRB2 AFG2A AFG3L2 AGPAT1 AGPAT2 AGTR1 AHCTF1 AHCY AKR1D1 AKT1 AKT2 ALAD ALDH2 ALDOA ALK ALKBH3 ALKBH7 ALMS1 ALPK1 ALPL AMFR AMHR2 AMPH ANAPC1 ANAPC13 ANKRD11 ANKRD26 ANKZF1 ANXA5 ANXA6 AOC3 AOX1 AP2B1 APC APEX1 APLP1 APOOL ARFGEF2 ARGLU1 ARID1A ARID2 ARIH1 ARL13A ARL2 ARL4A ARSA ASB16 ASB17 ASCC3 ASH1L ASPH ASPHD2 ATAD2B ATM ATP10A ATP1A1 ATP2C1 ATP5F1A ATP5F1D ATP5MF ATP5MJ ATP5MK ATP5PB ATP5PD ATP6AP1 ATP6V1B1 ATP6V1G1 ATP9A ATR ATXN10 AURKA AXL BACC1 BACH2 BCAR3 BCAT2 BCKDK BCL10 BCL2 BCL2L1 BCL2L2 BCL3 BDP1 BFSP1 BIRC3 BIRC5 BLM BMP1 BMPR1A BNIP1 BNIP2 BOD1L1 BOK BPIFA2 BRAF BRCA1 BRCA2 BRD2 BRD4 BSG BTF3 BTK BUB1B BUB3 C12orf56 C1QA C1R C6 CA12 CA9 CACNA2D2 CACTIN CALR CAMK1D CAMK1G CAMK2A CAMK2B CAMK2D CAMK2G CAMLG CANT1 CAPN3 CAPZB CARM1 CARS1 CARS2 CASK CASP8 CASQ1 CATSPER1 CBL CBR3 CBS CCAR2 CCDC120 CCDC170 CCDC171 CCHCR1 CCIN CCNA2 CCND3 CCNK CCT2 CCT8 CD14 CD22 CD302 CD68 CD81 CD82 CD96 CDC16 CDC23 CDC25A CDC25B CDC26 CDC27 CDC40 CDC6 CDC7 CDC73 CDCA3 CDCA8 CDH1 CDH5 CDK1 CDK12 CDK2 CDK4 CDK5 CDK6 CDK8 CDK9 CDKL1 CDKN1A CDKN1B CDKN2A CECR2 CENATAC CENPK CENPM CENPO CENPP CENPW CEP152 CEP192 CEP295 CEP63 CERT1 CHD1 CHEK1 CHEK2 CHMP2A CHN1 CHRNB4 CIT CKAP5 CKM CLASP2 CLCN1 CLEC16A CLK3 CLSPN CLSTN3 CLU CMAS CMTR2 CNIH1 CNKSR1 CNOT1 CNOT9 CNTFR COA3 COBLL1 COG3 COG5 COG6 COG7 COG8 COL5A3 COPA COPE COPS2 COPS3 COPS4 COPS5 COQ2 CORIN COX16 COX4I2 COX5A COX6C COX7B COX7C COXFA4L2 CPS1 CRADD CREBBP CREBZF CREG1 CRELD2 CRK CRNKL1 CRNN CRYBB1 CSF1R CSF3R CSK CSN1S1 CSNK1E CSNK1G2 CSNK2A1 CSTF3 CTCF CTDNEP1 CTDSPL2 CTNNA1 CTNNBL1 CTNS CTPS1 CTSD CTTNBP2 CUL5 CWC22 CXCL16 CXXC1 CXXC4 CYB5B CYP11B1 CYP11B2 CYP1B1 CYP26A1 CYP27B1 CYP4F12 DAG1 DAP3 DAPK3 DARS1 DBH DCAF1 DCAF7 DCK DCLK2 DCTN2 DCTN3 DCTN4 DCXR DDB1 DDB2 DDR1 DDR2 DDX10 DDX18 DDX21 DDX42 DDX43 DDX46 DGLUCY DHFR DHODH DHRS13 DHRS7C DHX30 DHX37 DHX38 DICER1 DIXDC1 DKC1 DLST DMAC1 DMPK DNA2 DNAJB2 DNAJC11 DNASE1L1 DNM3 DNMT1 DNTTIP2 DONSON DOT1L DPH1 DRD2 DUSP16 DUSP2 DUT DVL3 DYNC1H1 DYNLL1 DYNLL2 DYNLRB1 DYNLT2 E2F1 EBNA1BP2 EDA EDA2R EEF1A1 EEF1G EFNA5 EFNB2 EFNB3 EFR3A EGF EGFR EHMT2 EIF2AK2 EIF2B2 EIF2B5 EIF3C EIF3D EIF3H EIF3M EIF4A1 EIF4G1 EIF4G2 EIF5A2 EIF5B EIF6 EIPR1 ELL ELP1 ELP4 EMC1 EMC2 EMC4 EMC6 EMC7 EMG1 EMID1 EMSY ENPP4 ENPP5 EPB41L1 EPB41L2 EPB41L4B EPHA2 EPHB2 EPHB4 EPRS1 EPS8 ERBB2 ERBB3 ERBB4 ERCC4 ERH ESR1 ESS2 EVC2 EXOC2 EXOC4 EXOSC1 EXOSC2 EXOSC4 EXOSC6 EXOSC9 F2RL3 FABP4 FAM50A FANCA FANCC FARS2 FARSA FARSB FBL FBXL20 FBXO17 FBXO28 FBXO36 FBXO5 FBXO8 FBXO9 FBXW11 FBXW7 FBXW8 FCGR1A FCRL3 FDPS FEZ2 FGD1 FGFR2 FGFR3 FGFR4 FGG FH FHIT FIGN FIP1L1 FLI1 FLRT2 FLT3 FMR1NB FN3K FNDC9 FNTA FOS FOXO4 FOXR1 FREM1 FRMPD1 FZD8 G6PC2 GAB1 GABPB2 GALC GALK1 GALT GARIN5A GATA2 GATA3 GATAD2A GATB GCK GCM2 GDF10 GDPD4 GEMIN2 GEMIN4 GET3 GFER GFI1B GHSR GIMAP2 GINS4 GLB1 GLI1 GLI3 GMPPB GMPS GNL2 GNL3L GNPAT GNPDA1 GNRHR GOLT1B GON4L GOT2 GPD1 GPI GPN3 GPR157 GPX1 GRAP2 GRB2 GRHL1 GRHL2 GRIK5 GRIP2 GRK1 GRK2 GRK3 GRM2 GSK3A GSPT1 GTF2E1 GTF2H1 GTF2H4 GTF2I GTF3C3 GTPBP2 GTPBP4 HAL HASPIN HBS1L HCCS HCK HCRT HCRTR1 HDAC2 HDAC6 HECTD3 HEMK1 HIBCH HIGD2A HMGA1 HMGCR HMGN2 HOMER1 HOXB13 HOXB5 HOXC5 HOXD1 HOXD11 HPS1 HPS5 HRG HS3ST5 HSCB HSD17B4 HSD3B2 HSD3B7 HSDL2 HSP90AA1 HSPA14 HSPA9 HSPD1 HUS1 HYPK IARS1 IBTK ICMT ICOS IER3IP1 IFIT2 IFT80 IGF1R IGF2R IKZF2 IL10RA IL12A IL1RAP IL22RA2 IL26 IL2RG IL36R IL5RA ILF3 IMPDH1 IMPDH2 INPP1 INSRR INTS3 INTS5 IRS2 ISG20L2 IST1 ITGA6 ITGB5 ITGB7 ITM2A JAK1 JAK2 JAK3 JTB JUP KANSL1 KARS1 KAT6B KCNA10 KCNA3 KCNH4 KCNJ3 KCNJ6 KCNQ4 KCNRG KCTD10 KCTD12 KDM1A KDM5C KDM6A KIF11 KIF14 KIF18A KIF2C KIF4A KIT KLF10 KLHL25 KMT2E KNL1 KRAS KSR1 LACC1 LAMB3 LARS1 LARS2 LATS1 LCE5A LCK LEAP2 LECT2 LEO1 LGALSL LIAS LIG1 LIG3 LIMK2 LIN7C LIPG LMO2 LONP1 LOXL2 LRRC10 LRRC32 LRRC39 LSM5 LTB4R LTC4S LTK LTO1 LUC7L3 LY6G6C LZTR1 MACIR MAD2L1 MAGED4 MAGEH1 MAGOH MAML2 MAP2K1 MAP2K2 MAP2K3 MAP2K4 MAP2K5 MAP2K7 MAP3K1 MAP3K10 MAP3K13 MAP3K3 MAP3K4 MAP3K8 MAP4K1 MAPK1 MAPK12 MAPK3 MAPK7 MAPK8 MAPK8IP1 MAPKAP1 MAPKAPK2 MARS2 MASP2 MASTL MAT2A MATK MATN2 MAX MBTPS2 MC1R MCAT MCL1 MCM3 MCM3AP MCM4 MCPH1 MED1 MED10 MED14 MED17 MED22 MED23 MED24 MED28 MED9 MEN1 MET METAP2 METTL17 MFAP1 MICOS10 MICOS10-NBL1 MID1 MIS18A MISO1 MLF2 MMP14 MMP25 MMP7 MMUT MNDA MOB3A MPHOSPH6 MRPL10 MRPL11 MRPL13 MRPL15 MRPL16 MRPL18 MRPL19 MRPL22 MRPL23 MRPL24 MRPL27 MRPL3 MRPL30 MRPL32 MRPL33 MRPL35 MRPL36 MRPL37 MRPL39 MRPL42 MRPL43 MRPL46 MRPL49 MRPL50 MRPL57 MRPL58 MRPS10 MRPS11 MRPS14 MRPS16 MRPS18A MRPS18B MRPS21 MRPS23 MRPS25 MRPS27 MRPS28 MRPS30 MRPS35 MRPS5 MRPS9 MSLN MST1R MTA2 MTBP MTERF3 MTHFD2 MTOR MTPAP MTR MTRES1 MTREX MTRF1L MTX2 MUC17 MUS81 MVP MYL11 MYLIP MYLK MYO1E MYO3B MZT1 NAA25 NAA30 NAA50 NACA NADK NAGK NAGLU NAMPT NANP NARS2 NAT10 NAT8 NAV3 NCAPD2 NCAPG NCBP1 NCKIPSD NDC1 NDE1 NDN NDST3 NDUFA2 NDUFA8 NDUFA9 NDUFB1 NDUFB2 NDUFB4 NDUFS4 NEDD9 NEIL1 NEK2 NEMF NET1 NF2 NFE2L1 NFKBIL1 NFYC NIP7 NMI NMNAT1 NNT NOC2L NOL10 NOL3 NOL4 NOL8 NOL9 NOLC1 NOP58 NOS2 NPEPPS NPNT NPR1 NPR2 NQO2 NR1H3 NR3C1 NR5A1 NRDC NRDE2 NRXN1 NSMCE1 NSMCE4A NT5M NTRK1 NUBP1 NUCLEOLIN NUDC NUP205 NUP43 NUP54 NUP85 NUTF2 OGFOD1 OIP5 OLIG2 OPA1 OR10AG1 OR2B11 OR4E2 OR4K1 OR9A2 OSBPL9 OTOF OXGR1 OXT P2RY6 PAFAH1B1 PAK3 PAK6 PALMD PARD6A PARP1 PARP12 PAXBP1 PBK PBRM1 PC PCBD1 PCLAF PCSK2 PDCD5 PDCD7 PDGFRA PDGFRB PDK1 PDRG1 PDSS2 PDZK1 PELO PES1 PEX11A PFAS PFKFB1 PFKFB4 PGD PGK1 PGPEP1 PHF1 PHF5A PHF7 PI3 PI4KB PIK3C2B PIK3C3 PIK3CA PIK3CB PIK3CD PIK3CG PIK3R1 PIK3R2 PIKFYVE PIM1 PIM2 PIN1 PINK1 PIP4K2A PITRM1 PITX2 PIWIL4 PJVK PKD1L3 PKLR PKN1 PLA2G2A PLA2G2E PLA2G4C PLAUR PLCG2 PLEKHB1 PLK1 PLK3 PLOD1 PLSCR1 PLXNB1 PMF1 PMPCB PMVK PNISR PNMT PNN POGLUT2 POLA1 POLB POLD1 POLD3 POLE POLE2 POLG POLH POLK POLM POLN POLR1H POLR2A POLR2B POLR2E POLR2G POLR2H POLR2I POLR2J POLR2K POLR3A POLR3B POLR3F POMC PON2 PPARA PPAT PPCS PPIE PPIL1 PPME1 PPP1CC PPP2R1A PPP2R2A PPP3R1 PPWD1 PRC1 PRIM2 PRKAA1 PRKAB1 PRKAR1A PRKCA PRKCD PRKCE PRKCZ PRKDC PRMT5 PRODH PROK1 PRPF18 PRPF19 PRSS8 PRTN3 PSEN1 PSMA2 PSMA4 PSMB4 PSMB6 PSMB7 PSMC1 PSMC2 PSMC6 PSMD1 PSMD12 PSMD14 PSMD4 PSMD6 PSPH PTCD1 PTCD3 PTEN PTGS1 PTK6 PTP4A2 PTPN1 PTPN23 PTPN9 PTPRE PTPRJ PTPRZ1 PTTG1 PWP1 RAB10 RAB18 RAB2A RAB5B RAB6A RAB9B RABGGTB RABL3 RAC1 RAD17 RAD21 RAD51 RAD9B RAE1 RAG1 RAG2 RAN RAP1A RAP1GDS1 RAPGEF1 RASGRF1 RASGRF2 RASL11A RASSF7 RB1CC1 RBBP8 RBFA RBM17 RBM22 RBM25 RCHY1 REG1A RELA REXO2 RFC4 RFC5 RFX4 RGCC RGS20 RHBDL2 RHOA RIC1 RIMS1 RINT1 RIOK1 RMI2 RNF130 RNF145 RNF20 RNF41 RNGTT ROMO1 ROR1 RPA2 RPA3 RPF2 RPGR RPL10 RPL11 RPL13 RPL13A RPL23 RPL24 RPL27 RPL28 RPL3 RPL30 RPL32 RPL35 RPL36A RPL5 RPL8 RPLP1 RPLP2 RPP25L RPP30 RPP38 RPRD2 RPS12 RPS18 RPS21 RPS27A RPS28 RPS6KA2 RPS6KB1 RPSA RPTOR RREB1 RRM1 RRM2 RRN3 RRP9 RRS1 RSBN1 RTEL1 RTF1 RTN2 RUNX2 RYR2 SAE1 SAP18 SAXO4 SCN8A SCO1 SCYL1 SDC4 SDCCAG8 SDHC SEC13 SEC14L3 SEC22B SEC23IP SEC24A SECISBP2L SEH1L SERPINI1 SF3A1 SF3B1 SFXN1 SFXN2 SGMS1 SGMS2 SGO1 SH3KBP1 SH3PXD2B SH3TC2 SHCBP1L SHKBP1 SHOC1 SHTN1 SKA3 SKIC2 SKIC8 SLC11A2 SLC15A3 SLC16A5 SLC16A8 SLC17A7 SLC1A4 SLC22A3 SLC25A1 SLC25A2 SLC25A26 SLC2A2 SLC35A1 SLC35A2 SLC35G2 SLC39A9 SLC7A1 SLC7A6OS SLITRK2 SLMAP SLU7 SMAD4 SMARCA4 SMARCB1 SMC4 SMC5 SMNDC1 SNAP23 SNAPC1 SNIP1 SNRNP200 SNRNP70 SNRPB SNRPC SNRPD3 SNRPG SNRPN SNTB2 SNU13 SNW1 SNX2 SON SORT1 SPACA7 SPAG7 SPAST SPATA17 SPDL1 SPHK1 SPHK2 SPOUT1 SPTBN5 SPTLC1 SPTLC2 SPTY2D1 SRC SRD5A1 SRD5A3 SRFBP1 SRP19 SRSF7 SRXN1 SSB SSBP1 SSR3 ST6GALNAC5 ST8SIA3 STAR STARD6 STAU2 STK35 STT3A STXBP4 SULF2 SULT1A2 SULT1B1 SULT4A1 SUV39H1 SUV39H2 SUZ12 SYPL1 SYPL2 SYVN1 TAF1 TAF1A TAF2 TAF5 TAOK1 TAPBP TAPT1 TASOR TBC1D31 TBCB TBCD TCF25 TCOF1 TDRD7 TEAD2 TFB1M TFCP2L1 TGIF2 TIE1 TIMELESS TIMM22 TIMM23B TIMM9 TIPIN TK1 TK2 TKTL1 TLNRD1 TM9SF2 TMED10 TMED2 TMED8 TMEM117 TMEM131 TMEM131L TMEM135 TMEM167A TMEM177 TMEM248 TOMM20 TOMM22 TOP1 TOP2A TOP3A TPP2 TRA2B TRAPPC2L TRERF1 TRIB1 TRIM3 TRIM44 TRIP13 TRMT5 TRNAU1AP TRPM7 TRRAP TSC1 TSEN2 TSLIG1 TSLIG3B TSPAN15 TSPYL5 TSSK1B TTC21B TTC4 TTC7B TTI2 TTLL3 TUBA1A TUBB TUBGCP3 TUBGCP4 TUBGCP5 TULP2 TWIST1 TXK TXNDC15 TYK2 UBA2 UBA3 UBAC2 UBAP1 UBAP2L UBB UBC UBE2D1 UBE2D3 UBE2E1 UBE2I UBE2M UBE2R2 UBE2Z UBE3B UBE4B UBTF UMPS UNC50 UNKL UPF1 UQCRB URI1 USE1 USP30 USP6 USP8 USPL1 UTP4 VAMP3 VAV1 VEGFA VMP1 VNN1 VPS29 VPS33A VPS35 VPS39 VPS41 VPS4A VPS52 VPS53 VPS54 VPS72 VTI1A WARS2 WASF3 WDR3 WDR36 WDR37 WDR62 WDR7 WDR70 WDR77 WEE1 WEE2 WFDC12 WFDC13 WNK1 WWC1 XAB2 XAGE3 XPO1 XRCC1 XRCC5 XRN2 YAP1 YES1 YTHDC1 ZBTB5 ZC3H10 ZC3H13 ZC3HAV1L ZCCHC9 ZDHHC16 ZFAT ZFP37 ZFYVE16 ZMAT1 ZMAT2 ZMAT5 ZNF12 ZNF260 ZNF33A ZNF383 ZNF485 ZNF511 ZNF512 ZNF550 ZNF556 ZNF574 ZNF584 ZNF598 ZNF695 ZNF830 ZNRF2

Column: 41467_2023_39528_MOESM5_ESM.xlsx-d_LibraryDrugsConcentration-Unnamed_9
Genes (113): AKT1 ALK AR ARFGAP1 ATM ATR AURKA AURKB AXL BAX BCL2 BMP1 BMX BRAF BTK CDA CDK1 CDK7 CDK9 CHEK1 CSF1R CSNK2A1 DDR1 DNMT1 DOT1L EDNRA EEF2K EGFR EHMT2 EIF2S1 EPHB4 EZH2 FAS FASN FLT1 FLT3 FNTB GLS GSK3B HDAC6 HDAC8 HHAT HIF1A HK2 IDH1 IDH2 IDUA IGF1R IKBKB IKBKE ITK JAK2 KDM1A KDR KIF11 KIT LDLRAP1 LIMK1 MAP2K5 MAP3K7 MAP3K8 MAPK1 MAPK10 MAPK14 MAPK7 MCL1 MDM2 MET METAP2 MGLL MTOR NAMPT NEDD8 NTRK1 PAK1 PDK1 PDK2 PGP PIK3CA PIK3CB PIK3CD PIK3CG PIKFYVE PIM1 PKM PLK1 PLK3 POLA1 PORCN PPM1D PRKAB1 PRKDC RAF1 RIPK1 RPS6KB1 SCD SGK1 SIRT1 SLC16A1 SMO SMYD2 SPHK1 SRC SYK TEK TGFBR1 TNF TNKS TP53 TYMS WEE1 XIAP XPO1
